Gene lists read by software from the paper's tables and supplementary files (Rummagene). Names were converted to human gene symbols, whatever the organism studied; row order is not kept.

Genes (17): DMKN, IVL, KLK8, GJB2, KRTDAP, MSH6, SBSN, KCNK6, DSG1, PLA2G4E, TGM5, CNFN, SMC4, GPR15LG, TMEM79, LYPD3, SPRR1B
Column: or-41-04-2168.nxml--Unnamed_0
Caption: mRNA sequencing data of 500 patients with HNC were subjected to Pearson's correlation analysis (**Table I**)  Summary of the results of N stage validation and clinical stage validationGeneC10orf99CNFNDMKNDSG1GJB2IVLKCNK6KLK8KRT16P3KRTDAPLYPD3MSH6PLA2G4ESBSNSMC4SPRR1BTGM5TMEM79

Paper: PMC6412593
